Paper: PMC5896562 (part 67 of 67)
Gene lists read by software from the paper's tables and supplementary files (Rummagene). Names were converted to human gene symbols, whatever the organism studied; row order is not kept.

Column: NIHMS882515-supplement-Supp_Table_5.xlsx-All-IC-Nearest_Expressed_Gene
Caption: gene, corresponded to the condition-dependent changes in enhancer signal (Extended Data Fig. 6 and **Supplementary Table 5**)
Genes (250): ADAMTSL1, ADI1, AFAP1L2, AKT3, AMOTL2, ANGPTL7, ANKRD44, ANKS1B, ANP32B, AOPEP, APCDD1, ARAP2, ARHGAP31, ARHGAP35, ASXL1, ATG4C, ATP11B, ATRN, B9D1, BCAS1, BCAT1, BCKDHB, BMPER, BTD, C9orf85, CARMIL1, CDC5L, CDK18, CECR2, CHI3L2, CHST11, CHST3, CILK1, CINP, CIT, CLDN11, CMTM7, CREB3L2, CSNK1G3, CSRNP1, CTBP2, CTSO, CYRIB, DCTD, DOK5, DST, E2F3, EFCAB5, EPHA3, ETS1, EXOSC10, FAM110C, FAM53B, FAR2, FARS2, FEN1, FMNL2, FNBP1, FNDC3B, FOXC1, FOXD3, FOXN2, FOXP2, FRG1, FYN, GAB1, GAB2, GASK1A, GJA3, GNAI1, GNB1, GPC6, GPM6B, GPR155, GRAMD2B, GRIK2, HEXB, HIPK2, HNRNPA3, HS1BP3, ID4, IFNGR1, IGSF11, IP6K2, IRF2BP2, ITGA4, ITPK1, ITPR2, ITPRID2, JARID2, JAZF1, KANK1, KCTD2, KDM6B, KHDRBS3, KLF9, KRCC1, LDLRAD3, LGR4, LIMD1, LITAF, LMO4, LMO7, LNX2, LPAR1, LRP6, LSAMP, LURAP1L, MAP2, MAP4K4, MATN1, MBNL2, MBP, MDFI, MDGA2, MFAP3L, MOB3B, MRS2, MSI2, MYO5A, NAV2, NCAM2, NCKAP5, NFASC, NFATC2, NKX2-2, NRCAM, OLIG1, OSR1, OVCH1, PADI2, PAK5, PBX3, PDXP, PERP, PFN4, PIGM, PKNOX2, PKP4, PLA2G4A, PLD1, PLEKHA1, PLP1, POLA1, POMT2, POU4F1, PPFIBP1, PPP1R21, PRELID2, PREP, PRICKLE1, PRIMA1, PRKCA, PRKD1, PRPF40A, PSMG4, PTN, PTPRJ, PTPRO, PTPRZ1, RAPGEF1, RAPH1, RASGEF1C, RBFOX1, RBPJ, RCAN1, RCN1, RETREG1, RFFL, RLBP1, RNASEH2B, RNF144A, RREB1, RTN4, RTRAF, SASH1, SATB2, SCARB2, SCG5, SEL1L3, SEMA3A, SEMA3D, SEMA4D, SEMA5A, SEMA6A, SEMA6D, SEPTIN7, SGK1, SHROOM4, SHTN1, SIM2, SLAIN1, SLC1A1, SLC44A1, SMAD2, SMOC1, SMURF1, SNX18, SNX19, SOWAHA, SOX10, SOX2, SOX4, SOX5, SOX6, SPPL3, SRPK2, ST3GAL5, STK32A, STK39, STK4, SULT1C4, SVIL, SYN3, TANC1, TANC2, TCF7L2, TEAD1, TFAP2A, TLNRD1, TMC1, TMEM108, TMEM242, TMEM38B, TMTC1, TMTC2, TNIK, TNKS, TNS3, TOX, TRAK1, TRIM2, TULP4, UBL3, URM1, USP25, VGLL4, VPS37B, VTI1A, WASF1, WIPF1, WWP2, YPEL2, YPEL5, ZBTB43, ZEB2, ZMYND8, ZNF343, ZNF516, ZNF608

Column: NIHMS882515-supplement-Supp_Table_5.xlsx-All-Culture-Nearest_Expressed_Gene
Caption: gene, corresponded to the condition-dependent changes in enhancer signal (Extended Data Fig. 6 and **Supplementary Table 5**)
Genes (396): ABCA8, ABHD5, ADAMTSL1, AFAP1L2, AGFG1, AKT3, ALX1, ANKRD44, ANKS1B, ANP32B, AOPEP, AP1S3, APBB2, APCDD1, ARAP2, ARFGEF2, ARHGAP10, ARHGAP15, ARHGAP31, ARHGAP35, ARHGAP42, ARID1B, ARID5B, ARL4D, ARPC5, ASTN2, ASXL1, ATF1, ATG4C, ATP11B, ATP13A5, ATP6V1E2, ATRN, B9D1, BAHCC1, BAMBI, BCAS1, BCAT1, BCKDHB, BMPER, BRD2, BTD, C10orf90, C11orf91, C12orf76, C9orf85, CABLES1, CADM2, CARMIL1, CCDC50, CD9, CDK18, CECR2, CEP192, CEP97, CFDP1, CHAMP1, CHD2, CHD9, CHST11, CHST3, CILK1, CINP, CIT, CLDN11, CMTM7, CNDP1, COBL, COPG2, CORO1C, CORO2B, CSPG4, CTBP2, CTSO, CUEDC1, CYRIB, DCLK2, DDIT4, DIP2B, DISC1, DNAJB12, DNM3, DOCK7, DSC2, DST, E2F3, EDEM3, EFCAB5, EIF5A2, ENO1, ENPP1, ENPP2, EPB41, EPB41L2, EPHA3, EPS15, EPS8, ERAL1, ETS1, ETV1, EXOSC10, EXTL1, FAM53B, FANCC, FAR1, FARP1, FARS2, FDX1, FGF12, FHIP1A, FMNL2, FNBP1, FNDC3B, FOXD3, FOXJ3, FOXN2, FRG1, FRMD6, FYN, GAB1, GAB2, GAPDH, GASK1A, GLIS3, GNAI1, GNB1, GNB4, GOLPH3, GPC6, GPD2, GPM6B, GPR155, GPR17, GRAMD2B, GRIK2, GRIK3, GSN, H3C12, H3C4, HERPUD2, HIPK2, HNRNPA3, HOGA1, HPS5, HUNK, IER5, IGSF11, IKZF2, INPP4B, IP6K2, IQCK, IRF2BP2, ITPK1, ITPR2, ITPRID2, JAZF1, KANK1, KCTD2, KDM4C, KHDRBS3, KIF13A, KIF14, KIF21A, KLF9, KRCC1, KY, LAMC1, LAPTM5, LDLRAD3, LGR4, LIMD1, LMNA, LMO4, LMO7, LNX2, LPAR1, LPIN2, LRIG2, LRP6, LRRC1, LRRC8D, LSAMP, LURAP1L, LZTS2, MACF1, MAML2, MAP1B, MAP2, MAP4K4, MATN1, MBP, MEGF10, MEGF9, MICAL3, MKLN1, MMP16, MOB3B, MOGAT1, MOK, MRS2, MSI2, MTHFD1L, MYO5A, NCAM2, NCKAP5, NDE1, NFATC1, NFIB, NIBAN2, NKX2-2, NOL10, NRCAM, NUP35, OLIG1, OLIG2, OPA1, OTULINL, OVCH1, PACSIN2, PADI2, PBX3, PDE4B, PDLIM3, PDSS2, PEG10, PELI1, PELI2, PERP, PFDN1, PFN4, PHLDA1, PKD1L1, PLA2G4A, PLD1, PLP1, POC5, POLA1, POLL, POMT2, PPFIBP1, PPFIBP2, PPP1R2B, PPP2R2B, PREP, PRKCA, PRKCD, PRKCE, PRMT2, PRP4K, PRRC1, PRRX1, PRTFDC1, PTCH1, PTN, PTPN14, PTPRD, PTPRJ, PTPRK, PTPRO, PTPRZ1, PYGL, RAPGEF1, RAPGEF2, RAPGEF6, RASA3, RASGEF1B, RBFOX1, RBPJ, RCAN1, RCN1, RETREG1, RFFL, RHBDD3, RIPOR2, RLBP1, RNF130, RNF144A, RNF144B, RNF216, RREB1, RTRAF, SASH1, SAT1, SATB2, SCARB2, SCFD2, SCG5, SCRG1, SEL1L3, SEMA3A, SEMA3E, SEMA5A, SEMA6A, SEMA6D, SEPTIN7, SGCD, SGK1, SH3D19, SHC3, SHROOM4, SHTN1, SIK3, SIRT2, SLAIN1, SLC17A5, SLC1A1, SLC22A15, SLC2A13, SLC44A1, SLC7A5, SMAD2, SMOC1, SMURF1, SNRPD3, SNX13, SNX18, SNX22, SORBS2, SOX10, SOX2, SOX21, SOX4, SOX6, SPMIP4, SPPL3, SRPK2, SRSF5, SRSF8, ST3GAL5, ST3GAL6, ST6GALNAC3, STARD13, STK32A, STON1, SULT1C4, SVIL, SYN3, TANC2, TARDBP, TBCA, TCF7L2, TCP11, TEAD1, TFAP2A, THNSL1, TIAM1, TLE1, TMEM108, TMEM163, TMEM237, TMEM242, TMEM38B, TMTC1, TMTC2, TNFAIP8, TNFRSF21, TNIK, TNS3, TOX, TRAF4, TRAK1, TRIM2, TRIO, TRIT1, TSC22D1, TULP4, UBC, UBL3, UGT2B7, URM1, USP25, USP36, USP54, UST, UTP18, VGLL4, VPS37B, VTI1A, WASF1, WDR91, WIPF1, WWP2, WWTR1, YPEL2, YPEL5, ZBED5, ZBTB43, ZC3H4, ZCCHC24, ZEB2, ZKSCAN1, ZMYND8, ZNF343, ZNF516, ZNF608, ZNRF2

Column: NIHMS882515-supplement-Supp_Table_5.xlsx-Specific_SEs_after_Merge-Intracranial-specific
Caption: gene, corresponded to the condition-dependent changes in enhancer signal (Extended Data Fig. 6 and **Supplementary Table 5**)
Genes (34): ADI1, ANGPTL7, APCDD1, CHI3L2, FAM110C, FAR2, FOXC1, ID4, IFNGR1, ITGA4, LITAF, NFASC, NFATC2, PAK5, PDXP, PIGM, PKNOX2, PKP4, POU4F1, PRELID2, PRICKLE1, PRIMA1, RBFOX1, RNASEH2B, RTN4, SEMA3D, SNX19, SOX5, STK39, STK4, TANC1, TLNRD1, TMC1, UBL3

Column: NIHMS882515-supplement-Supp_Table_5.xlsx-Specific_SEs_after_Merge-Cell_Culture-specific
Caption: gene, corresponded to the condition-dependent changes in enhancer signal (Extended Data Fig. 6 and **Supplementary Table 5**)
Genes (163): ABCA8, ABHD5, AGFG1, AP1S3, APBB2, ARFGEF2, ARHGAP15, ARHGAP42, ARID5B, ARPC5, ASTN2, ATF1, ATP13A5, ATP6V1E2, BAMBI, BRD2, C10orf90, C12orf76, CABLES1, CADM2, CCDC50, CD9, CEP192, CHD2, CHD9, CNDP1, COPG2, CORO2B, CSPG4, CUEDC1, CYRIB, DCLK2, DDIT4, DIP2B, DISC1, DNAJB12, DOCK7, DSC2, EDEM3, EIF5A2, ENO1, ENPP1, ENPP2, EPB41L2, EPS8, ETV1, EXTL1, FAR1, FARP1, FDX1, FGF12, FHIP1A, FOXJ3, FRMD6, GAPDH, GOLPH3, GPD2, GPR17, GRIK3, H3C12, HERPUD2, HOGA1, HUNK, IER5, IKZF2, INPP4B, KDM4C, KIF13A, KIF14, KIF21A, KLF9, LAMC1, LAPTM5, LMNA, LMO7, LPIN2, LRIG2, LRRC8D, LSAMP, MACF1, MAML2, MEGF10, MICAL3, MKLN1, MMP16, MOK, NFATC1, NFIB, NIBAN2, NOL10, NUP35, OPA1, OTULINL, PACSIN2, PDE4B, PDSS2, PEG10, PELI2, PHLDA1, PKD1L1, POC5, PPFIBP2, PRKCD, PRKCE, PRP4K, PRRC1, PRRX1, PRTFDC1, PTPRD, PTPRK, PYGL, RAPGEF1, RAPGEF2, RASA3, RASGEF1B, RBFOX1, RETREG1, RIPOR2, RNF130, RNF144B, RNF216, SAT1, SCFD2, SCRG1, SEMA3A, SEMA3E, SGCD, SH3D19, SLC2A13, SLC7A5, SNRPD3, SNX13, SOX21, SPMIP4, SRSF8, ST3GAL6, STARD13, STON1, TARDBP, TBCA, THNSL1, TMEM237, TNFAIP8, TNFRSF21, TNS3, TRAF4, TRIO, TRIT1, UBC, UGT2B7, USP36, USP54, UST, UTP18, VGLL4, WDR91, WWP2, WWTR1, ZBED5, ZC3H4, ZCCHC24, ZMYND8, ZNRF2

Column: NIHMS882515-supplement-Supp_Table_5.xlsx-Specific_SEs_after_Merge-Shared_Genes_Called_Supers_in_both_conditions_and_not_a_specific_super
Caption: gene, corresponded to the condition-dependent changes in enhancer signal (Extended Data Fig. 6 and **Supplementary Table 5**)
Genes (169): ADAMTSL1, AFAP1L2, AKT3, ANKRD44, ANKS1B, ANP32B, AOPEP, ARAP2, ARHGAP31, ARHGAP35, ASXL1, ATG4C, ATP11B, ATRN, B9D1, BCAS1, BCAT1, BCKDHB, BMPER, BTD, C9orf85, CARMIL1, CDK18, CECR2, CHST11, CHST3, CILK1, CINP, CIT, CLDN11, CMTM7, CTBP2, CTSO, DST, E2F3, EFCAB5, EPHA3, ETS1, EXOSC10, FAM53B, FARS2, FMNL2, FNBP1, FNDC3B, FOXD3, FOXN2, FRG1, FYN, GAB1, GAB2, GASK1A, GNAI1, GNB1, GPC6, GPM6B, GPR155, GRAMD2B, GRIK2, HIPK2, HNRNPA3, IGSF11, IP6K2, IRF2BP2, ITPK1, ITPR2, ITPRID2, JAZF1, KANK1, KCTD2, KHDRBS3, KRCC1, LDLRAD3, LGR4, LIMD1, LMO4, LNX2, LRP6, LURAP1L, MAP2, MAP4K4, MATN1, MBP, MOB3B, MRS2, MSI2, MYO5A, NCAM2, NCKAP5, NKX2-2, NRCAM, OLIG1, OVCH1, PADI2, PBX3, PERP, PFN4, PLA2G4A, PLD1, POLA1, POMT2, PPFIBP1, PREP, PRKCA, PTN, PTPRJ, PTPRO, PTPRZ1, RBPJ, RCAN1, RCN1, RFFL, RLBP1, RNF144A, RREB1, RTRAF, SATB2, SCARB2, SCG5, SEL1L3, SEMA5A, SEMA6A, SEMA6D, SGK1, SHROOM4, SHTN1, SLAIN1, SLC1A1, SLC44A1, SMAD2, SMOC1, SMURF1, SNX18, SOX10, SOX2, SOX4, SOX6, SPPL3, SRPK2, ST3GAL5, STK32A, SULT1C4, SVIL, SYN3, TANC2, TCF7L2, TEAD1, TFAP2A, TMEM108, TMEM242, TMEM38B, TMTC1, TNIK, TOX, TRAK1, TRIM2, TULP4, URM1, USP25, VPS37B, VTI1A, WASF1, WIPF1, YPEL2, YPEL5, ZBTB43, ZEB2, ZNF343, ZNF516, ZNF608
